Gene lists read by software from the paper's tables and supplementary files (Rummagene). Names were converted to human gene symbols, whatever the organism studied; row order is not kept.

Genes (50): ADAM15, ASH1L, BIN3, CHMP7, CLK2, CSMD1, DCST1, DCST2, DPM3, EGR3, ENTPD4, ENTREP3, FDPS, FLAD1, GBA1, GON4L, HCN3, KCNN3, KHDC4, KRTCAP2, LENEP, LOXL2, MSTO1, MTX1, MUC1, PBXIP1, PDLIM2, PEBP4, PIWIL2, PKLR, PMVK, PYGO2, R3HCC1, RHOBTB2, RIT1, RUSC1, SCAMP3, SHC1, SLC25A37, SLC50A1, STC1, SYT11, THBS3, TNFRSF10A, TNFRSF10B, TNFRSF10C, TNFRSF10D, TRIM46, YY1AP1, ZBTB7B
Column: 13039_2021_Article_553.nxml--Gene_name
Caption: Of 24,776 examined genes, **1**  The role of 34 amplified genes and 17 deleted genes with the highest scores according to PANTHER (http://pantherdb.org/)Amplified genesADAM15FLAD1ZBTB7BPYGO2DCST2LENEPSHC1PBXIP1PMVKDCST1KCNN3SLC50A1DPM3SCAMP3FAM189BMTX1KRTCAP2GBAGBAP1MUC1THBS3TRIM46ASH1LRUSC1CLK2HCN3FDPSPKLRYY1AP1MSTO1GON4LRIT1SYT11KIAA0907Deleted genesTNFRSF10Bp53 pathwayRHOBTB2PEBP4EGF receptore signaling pathwayTNFRSF10CCHMP7TNFRSF10AENTPD4EGR3BIN3PDLIM2R3HCC1LOXL2STC1PIWIL2SLC25A37TNFRSF10DCSMD1

Paper: PMC8254242
